Paper: PMC11953577
Gene lists read by software from the paper's tables and supplementary files (Rummagene). Names were converted to human gene symbols, whatever the organism studied; row order is not kept.

Column: JGC4-34-0.nxml-TABLE_2-Gene_name
Genes (16): GEMIN5, SLC5A5, GALC, OCRL, TMCO1, LAMA3, OTOA, CYP27B1, TNFRSF13B, SMS, TAF8, PDK3, HEXA, COL27A1, ABCA4, DNAH11
